Paper: PMC8517961
Gene lists read by software from the paper's tables and supplementary files (Rummagene). Names were converted to human gene symbols, whatever the organism studied; row order is not kept.

Column: v1.xml-Table_2-Primary_drug_target
Genes (7): CD28 CD27 CD40 CD33 TNFRSF14 SELL CD80
